Paper: PMC12901286
Source: Rummagene, which extracts columns of genes from supplementary tables. Genes are given as human symbols even where the study used another organism, and not in the table's order.

Column: 41538_2026_Article_706.nxml-Table_2-Gene_name
Genes (14): MYOD1 MYF5 HOXA13 HOXA2 HOXA10 HOXA11 HOXC8 TNNI1 TNNI2 GAPDH MYH7 MYH4 HOXC11 PAX7
